Paper: PMC5266831
Source: Rummagene, which extracts columns of genes from supplementary tables. Genes are given as human symbols even where the study used another organism, and not in the table's order.

Column: ECAM2017-8985623.nxml--Gene
Caption: The sequences of the sense and antisense primers used for amplification are listed in **Table 1**  RT-PCR primersADAMTS-4SenseAntisenseADAMTS-5MMP-1MMP-2MMP-3MMP-9MMP-13IL-1βOPGRANKLTGF-β1GAPDH
Genes (9): ADAMTS5, GAPDH, IL1B, MMP13, MMP2, MMP3, MMP9, TNFRSF11B, TNFSF11
